Paper: PMC8431317
Gene lists read by software from the paper's tables and supplementary files (Rummagene). Names were converted to human gene symbols, whatever the organism studied; row order is not kept.

Column: ijms-22-09566.nxml--Target
Caption: (LRP) 6 and LRP8, and chondroitin sulfate proteoglycan (CSPG) 5. Primers are listed in **Table 3**  Primers used for qPCR analysisMDKPTPPTPRZ1ALK1ALK2NOTCH2NucleolinSDC3SDC4LRP6LRP8CSPG5GAPDH
Genes (10): ACVR1, CSPG5, GAPDH, LRP6, LRP8, MDK, NOTCH2, PTPRZ1, SDC3, SDC4
